Source: Rummagene, which extracts columns of genes from supplementary tables. Genes are given as human symbols even where the study used another organism, and not in the table's order.

Genes (8): GHRL, CLC, STAT5B, CD80, CD5, CXCL8, SOCS3, CLOCK
Column: pone.0011827.s006.xls-Ceca-Gene
Caption: terms were selected for the validation by qRT-PCR (The primer sequences were listed in **Table S6**)  Sequences of primers used in qRT-PCR(0.03 MB XLS)  Click here for additional data file

Paper: PMC2911375
